Paper: PMC10184860
Gene lists read by software from the paper's tables and supplementary files (Rummagene). Names were converted to human gene symbols, whatever the organism studied; row order is not kept.

Column: jaa-16-553.nxml--Gene_Nearest_Gene
Caption: loci and three female-specific SNPs (rs2968801, rs2864052 and rs9525931) in/near RTN4, and SERP2 genes (**Table 3**)  Result of Sex Stratified Analysis for Asthmap-valueKIF26BNMBRPEPDNFATC2RTN4SERP2EPHB1
Genes (7): KIF26B SERP2 PEPD RTN4 NFATC2 NMBR EPHB1
